Paper: PMC8109836 (part 1 of 3)
Source: Rummagene, which extracts columns of genes from supplementary tables. Genes are given as human symbols even where the study used another organism, and not in the table's order.

Column: ppat.1009567.s011.xlsx-deseq2_ATRX_anti_UP-GeneName
Caption: before or during infection as compared to Control cells (S6C and S6D Fig and **S2 Table**)  Differential expression analysis of antisense transcripts. Reads were mapped to a human (hg38) + HSV genome and read counts for each gene was calculated using STAR.ComBat was used to correct for batch effect and DESeq2 was used to normalize counts and calculate differential expression for reads that map to the antisense strand. Genes with an adjusted p value < 0.05 and a fold change > 2 are reported. See S1 Table legend for explanation of gene list labels. No genes met the p value and fold change cutoffs for inf_DOWN, uninf_UP, or uninf_DOWN so these lists are not reported.(XLSX)  Click here for additional data file
Genes (719): ABAT, ABCC5, ABCE1, ABI2, ABITRAM, ABR, ACO1, ACP4, ACSS2, ACTL7A, ACVR2A, ADAMTS1, ADAMTS12, ADAMTSL4, ADCY5, ADCY7, AGPAT4, AIFM3, AKAP19, AKAP9, AKIRIN2, AKR7L, ALDOB, ALKAL2, ALOX12, ALX4, AMPD3, ANGPTL4, ANKH, ANKRD13C, AP4S1, APOL5, ARC, ARHGAP31, ARID4A, ARL10, ARL6IP6, ARMH2, ART3, ASPNAT, ATAD5, ATG16L2, ATP1B2, ATP6V1G2, AVIL, BANF1, BAZ2A, BBC3, BCL2L11, BCOR, BCORL1, BID, BLTP3A, BMP8A, BMP8B, BORA, BRAT1, BRD2, BTBD9, C1orf159, C1orf35, CA14, CAB39L, CABLES2, CACNA2D4, CALHM2, CALML4, CAMK2B, CAMK4, CAMSAP3, CAPN7, CAPS, CASP8, CBX4, CC2D1B, CCDC125, CCDC17, CCNI, CD151, CD160, CDAN1, CDC37L1, CDC42SE2, CDH17, CDHR5, CDKN3, CEP295, CEP57, CEP68, CERS5, CFAP119, CFAP36, CGGBP1, CHD2, CHD3, CHRDL2, CHRM5, CIMAP1B, CIROP, CKB, CLDN18, CLDN2, CLN5, CLOCK, CNTN2, CNTRL, COA5, COCH, COL17A1, COLGALT2, COLQ, COMMD5, COPG2, COQ8A, COX15, COX20, COX7A1, CPEB2, CPM, CRACR2B, CRBN, CREBZF, CRHR2, CRLF3, CRNKL1, CSPP1, CSRP2, CTSH, CTSZ, CUL7, CWC15, DAPP1, DARS2, DDX3X, DDX5, DENND11, DENND2B, DHODH, DHRS12, DHRS7, DIPK1A, DIPK1B, DIPK2B, DMTF1, DNAH1, DNAH14, DNAJA4, DNAJB13, DNAJC19, DNHD1, DNM1L, DYRK1A, EFNB1, EGLN1, EIF2D, EIF4A2, ELK3, EME2, ENO4, ERO1B, ERP29, ERP44, ESRP2, EVA1B, EVI2A, F11R, FAAP100, FABP3, FADS1, FAM107A, FAM153A, FAM161B, FAM184B, FANCM, FAT2, FAXDC2, FBXL2, FBXO10, FBXO25, FCSK, FEZ2, FGD5, FGF22, FHL2, FKBP3, FKBP9, FMNL2, FOXA1, FRMD4A, FSCN2, FSD2, FTCD, FUS, FXR2, FZD5, GADD45A, GADD45B, GALM, GALNT11, GALNT7, GCFC2, GCHFR, GCNT3, GCSAM, GDF11, GEMIN5, GEMIN7, GGA3, GGCX, GJB7, GLRA1, GLS, GLT8D1, GLUL, GLYR1, GNAT2, GNB4, GNG3, GOLM1, GPM6B, GPR161, GPR3, GRIN3A, GSDME, GSN, GSTO2, GTF3C3, GTPBP2, GTPBP4, GUCA1A, GYS1, H2AX, HACD4, HACL2, HCFC1R1, HCFC2, HES4, HIGD1B, HIGD2A, HMGCR, HNRNPH1, HNRNPH3, HOMER3, HOXA9, HSD11B1L, HSD3B7, HSF1, HSF2, HSPA1B, HSPA1L, HSPA4L, HSPB9, HYLS1, IAH1, ICA1, IDI1, IDNK, IER2, IFFO2, IGSF6, IHO1, IL16, IL31RA, IL7, IMMT, IMPG1, ING1, INTS10, INVS, IQSEC1, IRF3, IRF5, IRF7, IRX5, IST1, ITGB4, ITIH2, ITPRID1, ITSN1, JAM2, JAZF1, JSRP1, JUNB, KAT5, KAT6A, KATNAL2, KCNAB1, KCNB1, KCNK7, KCNS1, KDM1B, KDM3A, KDM8, KIAA1614, KLHDC9, KLHL20, KLHL21, KLRG2, KMT2E, LAGE3, LDHAL6A, LDHD, LDLRAD4, LEAP2, LGR5, LIAS, LILRA6, LILRB3, LILRB5, LONP1, LPA, LPL, LRFN4, LRIG1, LRRC41, LRRC43, LRRC7, LRRN4, LSM14B, LSMEM1, LYPLA2, MACROD1, MAFF, MAGI3, MAP3K13, MAP3K19, MAPK11, MARCHF1, MARCHF3, MASP2, MAST2, MCC, MCRIP2, MCTP1, MED17, MED30, MEIOC, METTL21A, METTL23, MGRN1, MIER1, MILR1, MISFA, MIXL1, MLANA, MLH1, MLH3, MMS19, MPHOSPH8, MPIG6B, MPLKIP, MPND, MPPE1, MROH1, MRPL39, MRPS14, MRPS22, MSH6, MTO1, MTRF1, MUC3A, MXD1, MXI1, MYH7B, MYLK3, MYO1H, MYRF, NAALAD2, NAP1L5, NAXE, NCBP2, NCOA4, NCOR1, NDRG4, NDUFAF3, NDUFB2, NEK4, NEK6, NEK8, NEU1, NFAT5, NFE2L2, NFE2L3, NFKBID, NFYB, NIF3L1, NIM1K, NIT2, NKG7, NKIRAS1, NME4, NME6, NNAT, NOCT, NRDC, NRG4, NSD3, NTN1, NUDT15, NUDT16L1, NUMA1, NUTM2A, NUTM2D, NUTM2G, NXF1, OARD1, ODAD4, OR5K2, OTUD4, P2RX2, PALS1, PAPPA, PAPSS2, PARD6G, PATL2, PAX6, PBLD, PBRM1, PCBD1, PCDH12, PCDHB12, PCYOX1, PDCD2, PDE12, PDE6C, PDE7A, PDE8B, PDGFA, PDSS1, PDZD2, PDZK1, PEAK3, PEX39, PEX5L, PEX6, PFDN6, PFKFB3, PFKP, PGCKA1, PGPEP1, PHYKPL, PIAS3, PKD1L3, PKN2, PLBD1, PLCE1, PLD6, PLEKHO2, PLIN4, PLPP5, PLPPR3, PLXNC1, PMM2, PNP, PNPLA2, PNRC2, PODXL, POGK, POLR2A, POLR3F, POMT1, POU5F1B, PPOX, PPP1R15A, PPP1R17, PPP1R3B, PPP1R3E, PPP2R2D, PPP2R3A, PPP3R1, PPWD1, PRDM4, PROC, PROCA1, PRR3, PSCA, PSMD6, PSTK, PTPN14, PXK, PYCARD, PYDC1, RAB23, RAB24, RAB26, RABEPK, RAD52, RAPH1, RARB, RARRES1, RASA1, RASD1, RASGEF1A, RASL10A, RBFOX3, RBM15B, RBM4B, RBPMS, RDH13, REEP5, RELT, REV1, RFC4, RFPL3, RFTN2, RGMA, RGS20, RHOBTB1, RHOBTB2, RMDN1, RNF103-CHMP3, RNF141, RNF146, RNF151, RNF183, RNF19A, RNF24, RNF34, RNF38, RNFT1, ROMO1, RPP38, RPRML, RPS6KL1, RS1, RUFY1, RUNDC3B, RXRB, S100P, SAFB2, SASS6, SCAND1, SCN5A, SCRG1, SDCBP, SEMA4D, SENP8, SERPINA10, SERPINB1, SERPINB9, SERTAD1, SETD9, SETDB2, SFPQ, SFT2D3, SFTPB, SGSM3, SGTB, SH2B3, SH3BP5, SH3D19, SIGLEC15, SIK2, SIRT5, SKI, SLC10A1, SLC11A1, SLC16A1, SLC18A2, SLC1A2, SLC23A1, SLC25A29, SLC25A32, SLC25A45, SLC26A3, SLC31A2, SLC35A1, SLC35D1, SLC43A2, SLC44A3, SLC46A2, SLC47A2, SLFNL1, SLIT1, SMAD9, SMARCC2, SMU1, SNAP23, SNX32, SON, SOWAHA, SOX15, SPACA9, SPAG1, SPDYE5, SPG11, SPHK2, SPMIP3, SPON1, SPRTN, SPSB2, SRPRA, SRSF12, SRSF6, SRSF7, SRSF9, ST3GAL2, ST6GALNAC2, STK25, STX17, STX1A, STX3, SULF2, SUPT7L, SURF1, SURF2, SUV39H2, SWT1, SYNM, SYT2, TACR1, TADA2B, TAPBPL, TASOR, TCF7, TCF7L1, TERF2, TERT, TFAP2E, THAP9, THBS4, THUMPD3, TINF2, TIPE2, TLCD1, TM7SF2, TMCO6, TMEM106A, TMEM126A, TMEM163, TMOD4, TNFRSF10D, TNNC2, TOE1, TOR3A, TRADD, TRAF4, TRIM13, TRIM14, TRIM17, TRIM23, TRIM59, TRMT2A, TRNAU1AP, TSC22D2, TSSK3, TSSK4, TSTD3P, TTC19, TTC24, TTC33, TTC39A, TUBB2A, TXLNG, TYMP, UBE2A, UBE2N, UGP2, ULK4, UQCRQ, USH2A, USP35, USP44, USP8, UTP18, UTP20, VEGFA, VGLL4, VIL1, VMAC, VPS13B, WDR19, WDR74, WNT16, WRAP73, XPA, XPO5, XYLT2, YARS2, YDJC, YY1, ZAR1, ZBTB37, ZBTB48, ZCCHC14, ZCCHC3, ZDHHC17, ZDHHC2, ZFHX2, ZFP36L1, ZKSCAN4, ZNF154, ZNF174, ZNF214, ZNF227, ZNF229, ZNF24, ZNF264, ZNF335, ZNF345, ZNF37A, ZNF382, ZNF433, ZNF44, ZNF483, ZNF506, ZNF549, ZNF550, ZNF671, ZNF737, ZNF749, ZNF772, ZNF789, ZNF821, ZNF878, ZNHIT2, ZNRD2, ZRANB1, ZSCAN29

Column: ppat.1009567.s011.xlsx-deseq2_ATRX_anti_DOWN-GeneName
Genes (351): ABHD16B, ACO2, ACOT2, ACSM3, ACTN1, AGAP2, AGBL5, AIMP2, AKTIP, ALCAM, ALG1, ANPEP, ANXA5, APOM, APP, ARG2, ARSG, ASPH, ATF5, ATP1B1, ATP2B4, ATP6V1C2, AUNIP, B9D1, BAIAP3, BASP1, BBIP1, BCCIP, BMP6, BOP1, BRD3OS, BRD7, BRF1, BRF2, BRICD5, C12orf75, C22orf23, C3orf18, C6orf89, CALM3, CALR, CALU, CAPN12, CARM1, CAV2, CCDC175, CCDC66, CCDC80, CCDC85B, CCND1, CCNH, CCNK, CDC23, CEBPZ, CENPO, CENPU, CEP63, CEPT1, CERKL, CHKA, CHRNE, CIB1, CIITA, CKAP4, CLCC1, CLIC4, CLVS1, CMPK1, CNTD1, COL4A2, COL6A2, COL6A3, COMMD1, CP, CPT2, CRB2, CSGALNACT1, CSNK1D, CTNS, CUL1, CYFIP1, DBP, DDR2, DIS3, DKK3, DNAH11, DOC2A, DPF3, EFEMP1, EFHC1, EIF2AK1, ELP5, EMC4, EME1, EMILIN1, ENOSF1, ERMAP, ERN2, ESRRA, ETFBKMT, EXOSC9, FADS2, FAM120AOS, FAM131B, FAM151A, FBXL13, FCMR, FGF14, FGF2, FGF5, FLG, FN1, FST, FSTL1, FUT8, FUZ, FZD4, GAB2, GABPA, GADD45GIP1, GATC, GDF9, GJD3, GNAL, GNB1, GNB2, GNB3, GNPTG, GPR137, GPR55, GREM1, GRIP2, GTF3A, HAS2, HAS3, HDLBP, HLCS, HMGA1, HMGN2, HS3ST3A1, HSD17B1, HSP90AA1, HSP90B1, HTRA2, HVCN1, IGFBP3, IGFBP4, IL6ST, IMPDH1, INTS11, IRS1, ITFG2, ITGA5, ITGA6, ITGB1, ITGB1BP1, ITGB5, JCAD, JMJD4, JMJD8, KLC3, KMO, KREMEN2, KRR1, KRT8, LAMA4, LAMC1, LAYN, LDLRAD2, LENG1, LIMA1, LOXL1, LPCAT3, LPIN2, LRP1, LRTOMT, LYPD1, M6PR, MAGEC2, MAP3K15, MAPK8, MARCHF7, MBNL1, MEA1, MED31, MESD, METTL5, MGAT4B, MGST1, MIEN1, MMACHC, MMP1, MMP2, MROH8, MSMP, MTERF4, MTIF3, MXD3, MYH11, MYL6, MYL9, MYLK, NAV2, NKX6-2, NPRL3, NR1D1, NR1I3, NRP1, NT5DC4, NUCKS1, NUDT6, ODAD3, ORMDL2, OSBPL9, OXNAD1, OXTR, PABIR3, PAQR4, PCGF2, PCSK7, PCYT2, PDAP1, PDCD4, PDHX, PDXDC1, PFN1, PHAF1, PHC1, PHF10, PHKG1, PIK3CD, PINK1, PITPNA, PKM, PKMYT1, PKN3, PLD4, PLTP, PMCH, PMS1, POLDIP2, POLG, PPP2R5D, PPT1, PRICKLE3, PRKCZ, PRPF39, PRR19, PRR29, PRSS23, PSMB7, PTGES3, PTPRB, PYROXD1, RAB15, RAD17, RAD9A, RBBP4, RER1, RHCE, RHOQ, RIC3, RMND5B, RNF123, RNF207, RNF214, RPF1, RPL10, RTN4, RUVBL1, S100A11, S100A13, SAMD3, SCARB2, SERINC4, SERPINE1, SERPINE2, SIAH1, SLA2, SLC12A6, SLC15A3, SLC16A2, SLC19A1, SLC24A5, SLC25A35, SLC26A1, SLC2A4RG, SLC35E4, SLC3A1, SLC5A6, SLC9A3, SLC9B1, SMAGP, SMARCD3, SMC1A, SMIM19, SMS, SNAP47, SNX22, SPARC, SPATA9, SPDYA, SQSTM1, SRGN, SRPX2, SRRM5, STAB1, SYCP3, SZT2, TADA3, TAF10, TAF5, TAF6, TAGLN, TAP1, TBX5, TCEAL9, TFIP11, TIMM22, TIMP2, TIMP3, TKFC, TMC3, TMEM140, TMEM198, TMEM223, TMEM255B, TMPO, TNC, TNFSF8, TOX4, TPM4, TRAF3IP3, TSPAN31, TSR1, TTYH3, TVP23A, TWSG1, TXNRD2, USP47, VPS9D1, WDR20, WNT5B, YRDC, YWHAZ, ZACN, ZBTB25, ZBTB46, ZFYVE16, ZNF232, ZNF839

Column: ppat.1009567.s011.xlsx-deseq2_CTRL_anti_UP-GeneName
Genes (625): ABCE1, ABI2, ABITRAM, ACO1, ACP4, ACVR2A, ADAM21, ADAMTS1, ADAMTSL4, ADCY5, ADCY7, AIFM3, AKAP19, AKAP9, AKIRIN2, AKR7L, ALDOB, ALKAL2, ALOX12, ALX4, AMPD3, ANGPTL8, ANKH, ANKRD13C, AP1AR, AP4S1, APOL5, APPL2, ARC, ARID4A, ARL10, ARL6IP6, ARMH2, ASPNAT, ATG14, AVIL, B3GNT9, BAZ2A, BBC3, BCL2L11, BCOR, BID, BKGD, BLTP3A, BMP8A, BMP8B, BORA, BRAT1, BRD2, BTBD9, C1orf159, C1orf35, C6orf120, C8orf82, CA14, CABLES2, CACNA2D2, CALML4, CAMK2B, CAMK4, CAPN7, CAPS, CASP8, CBX4, CC2D1B, CCDC125, CCDC17, CCDC181, CCNI, CCT8, CD151, CD160, CD247, CDAN1, CDC37L1, CDC42SE2, CDH17, CDKN2B, CDKN3, CEBPZOS, CEP295, CEP57, CEP68, CERS5, CFAP119, CGGBP1, CHD2, CHMP1B, CHMP4A, CHRDL2, CIMAP1B, CIROP, CKB, CLCF1, CLDN18, CLN5, CLOCK, CNTN2, CNTRL, COA5, COCH, COL17A1, COLGALT2, COMMD5, COPG2, COX20, CPM, CRACR2B, CRBN, CREB3, CREBZF, CRHR2, CRLF3, CRNKL1, CTHRC1, CTSH, CTSZ, CTU2, CUL7, CYC1, DARS2, DDX5, DENND11, DHODH, DHRS12, DIPK1A, DIPK1B, DMTF1, DNAJA4, DNAJC19, DNHD1, DNM1L, DUSP28, DYNLT4, DYRK1A, EGLN1, EIF4A2, EIF4A3, ELK3, EME2, ENO4, EPB41L4A, ERO1B, ERP29, ERP44, ESRP2, EVA1B, FAAP100, FABP3, FADS1, FAM107A, FAM120B, FAM13A, FAM153A, FAM161B, FAM184B, FBXL14, FBXL2, FBXO10, FBXO11, FBXO25, FBXO33, FCSK, FEZ2, FGF22, FHL2, FKBP3, FKBP9, FMNL2, FNDC8, FRMD4A, FRMD5, FSCN2, FSIP2, FTCD, FXR1, FXR2, FZD2, GADD45A, GALM, GALNT11, GCFC2, GCHFR, GCSAM, GDF11, GEMIN7, GGCX, GJB7, GLRA1, GLS, GLT8D1, GLUL, GLYR1, GNAT2, GNB4, GNG3, GPBAR1, GPLD1, GPM6B, GREB1L, GRIN3A, GSDME, GSN, GTF3C3, GTPBP2, GUF1, GYS1, GZF1, HACD4, HACL2, HCFC1R1, HCFC2, HERC5, HEXIM2, HIGD1B, HMGCR, HNRNPH1, HNRNPH3, HOMER3, HOXA2, HSF1, HSF2, HSPA1B, HSPA1L, HSPA2, HSPA4L, HYLS1, IAH1, ICA1, IDNK, IER2, IER5L, IFFO2, IFT122, IGDCC3, IGSF6, IL16, IL7, IMMT, ING1, INTS10, INTS8, INVS, IRF3, IRF5, IRF7, IRX5, ITIH2, ITSN1, JAM2, JAZF1, JSRP1, JUNB, KAT5, KATNAL2, KCNAB1, KCNIP2, KCNK7, KCNQ1, KCNS1, KDM1B, KDM5B, KIAA1614, KLHL21, KLHL8, KMT2E, LAGE3, LAT2, LDHAL6B, LDHD, LDLRAD4, LEAP2, LETM2, LGR5, LILRA6, LILRB3, LILRB5, LONP1, LPL, LRFN4, LRIG1, LRRC41, LRRC7, LRRN4, LYPLA2, MACROD1, MAFF, MAGI3, MAP3K13, MAPT, MARCHF1, MARCHF3, MASP2, MCC, MCRIP2, MCTP1, MED17, MED30, MEIOC, METTL21A, METTL23, MFN1, MFSD11, MGRN1, MIER1, MILR1, MISFA, MKNK2, MLANA, MLH3, MMS19, MPHOSPH8, MPIG6B, MPND, MROH1, MRPL39, MRPS14, MSH6, MTO1, MUC3A, MXI1, MYH7B, MYLK3, MYRF, NAALAD2, NAXE, NCBP2, NCOA4, NCOR1, NDRG4, NDUFAF3, NDUFB2, NEK4, NEK6, NEK8, NFAT5, NFE2L2, NFE2L3, NFYB, NIF3L1, NIM1K, NIT2, NME6, NNAT, NOCT, NRDC, NRG4, NSD3, NTN1, NUDT15, NUDT16L1, NUMA1, NUTM2A, NUTM2G, NXF1, OARD1, P2RX2, PALS1, PAPSS2, PARD6G, PAX6, PBLD, PBRM1, PC, PCBD1, PCDH12, PCYOX1, PDCD2, PDE12, PDE6C, PDE8B, PDSS1, PDZD2, PDZK1, PEAK3, PEX5L, PEX6, PFDN6, PFKFB3, PFKP, PGCKA1, PHYKPL, PI15, PIAS3, PKD1L3, PLCE1, PLEKHG1, PLPP5, PLPPR3, PLXNC1, PMM2, PNPLA2, PNRC2, PODXL, POLR2A, POLR3F, POMT1, PPOX, PPP1R15A, PPP1R17, PPP1R35, PPP1R3B, PPP2R2D, PPP2R3A, PPP3R1, PPWD1, PROCA1, PRPH2, PRR3, PSCA, PSMD6, PSTK, PTPN14, PVRIG, PXK, PYCARD, RAB23, RAB24, RAB26, RAD52, RAD9B, RAPH1, RASD1, RASGEF1A, RBFOX3, RBM15B, RBM4, RBM4B, RBPMS, RDH13, RELT, REV1, REXO5, RFC4, RFTN2, RGMA, RGS20, RHOBTB1, RHOBTB2, RIBC1, RILPL1, RMDN1, RNF103-CHMP3, RNF141, RNF151, RNF213, RNF24, RNFT1, ROMO1, RPP38, RPS6KL1, RS1, RUFY1, RUMY1, RUNDC3B, RXRB, S100P, SAFB2, SCAF4, SCAND1, SCRG1, SEC22C, SENP8, SERPINA10, SERPINB1, SERPINB9, SERPINF1, SERTAD1, SETD9, SGSM3, SH3BP5, SH3D19, SHANK2, SHISA9, SIGLEC15, SIK2, SIN3A, SIRT5, SLC11A1, SLC16A1, SLC18A2, SLC1A2, SLC23A1, SLC25A15, SLC25A29, SLC25A32, SLC25A45, SLC26A3, SLC31A2, SLC35A1, SLC36A2, SLC44A3, SLC47A2, SLFNL1, SMARCC2, SMU1, SNRPD3, SON, SOX15, SPAG1, SPATA1, SPDYE5, SPG11, SPMIP3, SPON1, SPRTN, SPSB2, SRPRA, SRSF10, SRSF12, SRSF9, ST3GAL2, ST3GAL6, ST6GALNAC2, STBD1, STK25, STX1A, SULF2, SUPT7L, SURF1, SURF2, SUV39H2, SWT1, SYNE4, SYT11, SYT2, TADA2B, TAPBPL, TASOR, TCF7, TCF7L1, TERT, THAP9, THUMPD3, TINF2, TIPE2, TLCD1, TMCO6, TMED6, TMEM120B, TMEM163, TMOD4, TNNC2, TOR3A, TP53TG5, TRAF3IP2, TRAF4, TRIM13, TRIM14, TRIM17, TRIM23, TRMT10B, TRMT2A, TRNAU1AP, TSC22D2, TSSK3, TSSK4, TTC19, TTC23L, TTC24, TTC39A, TUBB2A, TXLNG, TYMP, UBE2A, UBE2N, UGP2, UQCRQ, USH2A, USP35, USP8, UTP20, VEGFA, VGLL4, VIL1, VLDLR, VMAC, VPS13B, VPS33B, VPS51, WDR19, WDR74, WNT16, WRAP73, XPA, XPO5, XYLT2, YARS2, YDJC, YY1, ZBTB37, ZBTB48, ZBTB5, ZCCHC14, ZCCHC3, ZDHHC17, ZFHX2, ZFP36L1, ZKSCAN4, ZNF154, ZNF174, ZNF214, ZNF227, ZNF229, ZNF24, ZNF335, ZNF37A, ZNF433, ZNF483, ZNF506, ZNF529, ZNF549, ZNF550, ZNF582, ZNF671, ZNF7, ZNF737, ZNF750, ZNF772, ZNF789, ZNF821, ZNF878, ZNHIT2, ZRANB1, ZSCAN29

Column: ppat.1009567.s011.xlsx-deseq2_CTRL_anti_DOWN-GeneName
Genes (252): ABHD16B, ACO2, ACTN1, ACTN4, ADAM9, AGAP2, AGBL5, AIMP2, AKT1, AKTIP, ANPEP, ANXA1, ANXA2, ANXA5, AP3D1, APP, ARG2, ARSG, ASPH, ATP2B4, ATP6V1C2, AUNIP, AXL, BASP1, BCAT1, BEX3, BIRC5, BOP1, BRD7, BRF1, BRF2, C11orf58, C12orf75, CALD1, CALM3, CALR, CALU, CANX, CARM1, CCDC80, CCDC85B, CCND1, CDC37, CEBPZ, CENPF, CENPO, CEP63, CEPT1, CERKL, CHKA, CIITA, CKAP4, CLIC4, CLVS1, COL1A2, COL4A2, COL6A1, COL6A2, COL6A3, CP, CSGALNACT1, CYFIP1, DKK3, DPF1, DPF3, DYNLRB1, ECM1, EFEMP1, EIF4G1, EMILIN1, ERN2, EXOSC9, FAM151A, FAM20C, FBLN1, FBXL13, FCMR, FGF1, FGF14, FGF5, FKBP10, FLG, FLII, FLNA, FN1, FST, FSTL1, FUT8, FUZ, GABPA, GDF9, GJD3, GNAS, GNB2, GNB3, GNPTG, GPC1, GPR137, H1-0, HAS2, HMG20B, HMGA1, HMGN2, HNRNPUL1, HSP90AA1, HSP90B1, IGFBP3, IGFBP4, IGFBP5, IL6ST, ITFG2, ITGA6, ITGB1, ITGB5, JCAD, JMJD8, KANK2, KIF1C, KMO, KRR1, LAMA4, LAMB2, LAMC1, LDHB, LDLRAD2, LIMA1, LOXL1, LOXL2, LRP1, MAP3K15, MAP4K4, MAPK8, MED31, MESD, MET, MKI67, MMACHC, MMP1, MMP14, MROH8, MSN, MTIF3, MXD3, MXRA5, MXRA8, MYH11, MYH9, MYL6, MYL9, MYLK, MYO1C, NAV2, NCLN, NIBAN2, NPRL3, NR1D1, NSD2, NUDT6, ODAD3, OGG1, OXNAD1, OXTR, P4HB, PABIR3, PCSK7, PDAP1, PDCD4, PDHX, PDIA4, PDIA6, PFN1, PHAF1, PHLDA1, PIK3CD, PITPNA, PKM, PKMYT1, PLD4, PLK1, PMCH, PMS1, POLG, PPIB, PPT1, PRICKLE3, PRKCZ, PSMD2, PTGES3, PTMS, PTOV1, PTPRF, PTX3, PXDN, PYROXD1, RAD17, RER1, RHCE, RMND5B, RNF207, RNF214, RPL10, RTN4, RUVBL1, SAMD3, SERPINE1, SERPINH1, SLC12A6, SLC15A3, SLC19A1, SLC25A35, SLC5A6, SLC9B1, SMPD3, SMS, SNAP47, SNRPB, SNX22, SPARC, SRGN, SRP14, STAB1, SZT2, TAF10, TAF5, TAGLN2, TGOLN2, THBS1, THY1, TIMP1, TIMP3, TLCD3A, TLE5, TLN1, TMEM140, TMEM255B, TMPO, TNC, TNFSF8, TOX4, TPD52L2, TPM1, TPM4, TTYH3, TUBA1C, TXNRD2, USP47, VIM, VPS9D1, WDR1, WDR20, YWHAZ, ZBTB46
